Paper: PMC11401735
Source: Rummagene, which extracts columns of genes from supplementary tables. Genes are given as human symbols even where the study used another organism, and not in the table's order.

Column: 6865041.f1.docx-0-Gene
Genes (6): CCN2, YAP1, SOX9, GAPDH, RUNX2, ANKRD1
